Gene lists read by software from the paper's tables and supplementary files (Rummagene). Names were converted to human gene symbols, whatever the organism studied; row order is not kept.

Genes (815): CPED1, SACK1A, ANKRD29, KCNMB4, GPC3, SEMA6D, CYP2B6, ADGRF5, BRIP1, CA2, NQO1, ALKAL2, MFAP4, ACTG2, VSIG1, RECK, SGO1, OLFML1, KIF20A, FLT1, NLRC4, PPARGC1A, SGCE, COLEC10, NRN1, PDE8B, PEBP4, CKS1B, SEMA3B, RBMS3, MYL9, CES1, ZBBX, GIMAP7, CRYAB, IL18R1, TEK, WDR17, GHR, AHNAK, DES, SERTM1, LIMCH1, ADAM28, ID4, PPBP, HEY1, DNM3, PDK1, GPR146, CHEK1, CYP4X1, NDST1, CPA3, PCDH15, TTLL7, IL3RA, SEMA3D, CYBRD1, SCGB3A2, SLC2A12, SOSTDC1, AKAP12, TLR4, FERMT2, TMOD1, COL10A1, ADRA1A, ADARB1, TMEM212, PLCE1, LPL, MMP9, ADGRE3, FAT4, SELP, CHI3L2, SVEP1, S100P, GREM1, P3H2, LDB2, MMP13, ADAMTSL3, XDH, MPDZ, RXFP1, SH2D1B, KL, ARHGAP6, GIMAP8, PALMD, LGSN, RALGPS2, NXF3, HECW2, H2BC9, MYH11, DNAJB4, PRKG1, FPR2, CDON, OTUD1, PLCXD3, CAB39L, NEIL3, ASPA, NTNG1, SPP1, WFS1, B3GALNT1, CCNB1, FLRT3, C1orf198, LRRN3, ADAMDEC1, BMP6, VSIG4, SCAI, STXBP6, SLC39A8, MMP11, PPP1R15A, FAP, LIN7A, ITGA11, DCN, PPIL6, EMP1, EDIL3, DUOX1, IL18RAP, CSRNP1, PPFIBP1, DCC, GSTM5, WWC2, ELAPOR2, GNG11, MS4A8, PTPRB, SPINK1, CA4, CDO1, ETS2, MUC21, MMRN1, SYDE2, ADGRL4, NTN4, ECRG4, KDELR3, SLCO1A2, MXRA5, HPGD, TIE1, FREM2, THBD, SERINC2, PCDH12, TPPP3, F11, PCOLCE2, ABCA12, TTN, CFL2, DMBT1, PLA2G7, FHL5, IGSF10, ECT2, ADGRD1, EML1, PLEKHH2, MUC5B, HMGCLL1, PLEK2, SAXO2, FAM216B, STAC, PRICKLE2, CST1, CNTN4, LCN2, ACKR4, CDH19, MELK, SLC44A5, SEMA3E, TIMP1, GJB2, DAPK2, PPP4R4, SORBS1, TOP2A, SCGB1A1, HS6ST2, INPP5A, CST2, TMPRSS4, CEP55, TOX3, GJA5, PROS1, ZEB1, DKK2, HMMR, TGFB2, LRCH2, CLDN18, CDH5, FGF10, FBLN5, PTGIS, TGFBR2, H2BC8, AGER, AKR1B10, NDNF, CEMIP, JCAD, ZBTB16, DACH1, DISP1, ABLIM1, UACA, CYYR1, CFB, PLSCR4, MUC15, ITIH5, SLC1A1, FERMT1, ACVRL1, ADAMTS1, NPR3, ABI3BP, ADH1C, ST6GALNAC5, MYBL2, LAMA3, RPL39L, FIBIN, RRM2, RANBP3L, MMRN2, IL33R, EMCN, GRAMD2A, TPX2, DUSP1, PBK, ENKUR, IQGAP3, RFX2, KCNN4, CCDC141, ESYT3, COL1A1, ADH1A, SNTN, STK32A, SULF1, CXCL13, DENND2C, CYP4B1, ST6GALNAC3, EPCAM, PLAU, SOCS2, GCNT3, MFSD2A, CNTN6, MUC13, HEG1, ACSS3, MKI67, RERG, CRIM1, CRTAC1, KLRF1, SLCO1B3, OCIAD2, PLCL1, FUT2, RSPH4A, HBB, GLDN, LIFR, CCDC68, GINS1, FCRL5, SEMA5A, GALNT7, NECTIN4, STARD9, SLC7A5, TNR, ENTREP1, SLC6A4, GPX2, CD24, BDNF, ABCC9, FBXO32, KHDRBS2, RTKN2, MMP12, CDC45, CX3CR1, ANGPTL7, TFAP2A, KLRD1, PEAK1, CTHRC1, AGR2, GIMAP6, RUNX1T1, MCEMP1, CALCRL, CPB2, PIP5K1B, CD93, TMPRSS11E, KPNA2, DPYSL2, FMO3, MSRB3, MYADM, ABCA9, AIM2, BCL2L15, CASQ2, TNFRSF21, CEACAM5, LRRC36, OR5P3, TBX5, IL2RA, SMAD6, EPAS1, TACC1, SCN1A, HSPB8, FUT3, RAMP3, PCDH17, CTNNAL1, RAMP2, SELE, SLC19A3, RNF128, CDH3, ART4, SMAD9, FAM13C, SLC15A2, ZFP36, STX11, TCF21, FOXM1, ANLN, SPTBN1, EMP2, GLB1L3, PID1, ATP13A4, AKT3, AQP4, IL20RA, GPC5, CLIC5, PREX2, SHROOM4, ACOXL, MS4A15, SLPI, H4C15, C14orf132, STARD8, HABP2, GAB1, FAT3, CLEC1A, ARHGAP31, CYP24A1, HNF4G, PRKG2, SH3BP5, GRK5, ID1, ANGPTL1, RNF180, OLFM4, FAM184A, NPR1, CDC20, CABCOCO1, MAOA, KIF14, SPTBN2, NEXN, PECAM1, PLAC8, LRRN4, SLCO4C1, CENPI, SLC2A1, SLC5A4, RGS22, SPRYD7, DLGAP5, MT1M, IL6, CXCR1, H4C14, CAV1, LAMP3, OR5P2, DOCK9, B3GNT3, IGF2BP3, MUC16, PGM5, SULT1C4, C1orf87, TLL1, SPAG6, GABARAPL1, GKN2, PHLDB2, H2BC7, GPX3, SLCO2A1, ZFYVE9, SMPDL3B, BMP5, PSAT1, CLDN10, NCALD, ABCA3, FAM107A, GIMAP4, ADGRF1, KRT4, PRG4, APOBEC4, CKAP2L, AQP1, MS4A2, RAB11FIP1, DENND3, TCN1, AGBL1, DSP, ABCA6, AOX1, CRABP2, CDKN3, EDNRB, ETV4, MROH9, EPB41L5, PTPRM, RHOJ, CHST9, FDCSP, PCLAF, BUB1, FGFBP2, ITGA8, CD5L, HORMAD1, AMOTL1, GALNT13, NDRG4, EGLN3, PDLIM3, EDN1, LRRC49, PLA2G4F, GUCY1A2, FLACC1, FAM162B, SLC5A9, KDR, COL11A1, NEDD9, ADGRL2, AFAP1L1, CDH13, AADAC, TSPAN18, THBS2, NCKAP5, MARCO, CD1A, IL33, HGD, KIF11, F8, TYMS, PDE1C, HOXA5, NOSTRIN, S100A3, RGCC, TNS4, CHI3L1, WDR49, MMP1, LRRC32, C7, AQP9, ITLN1, FYB2, FOSB, GJA1, CACNA2D2, RP1, AGTR1, SPAG5, BCHE, DPT, ADGRL3, C1QTNF7, OVCH1, ABCA8, CDCA7, HSD17B6, ABCA10, PKHD1L1, HLF, SPARCL1, CFAP43, CCNB2, STEAP1, LHFPL6, CDK1, FGFR2, CLEC14A, PAPSS2, GPA33, KIT, TBX4, CAVIN1, ROBO2, FGF14, FRMD3, FCN3, FLI1, NCAPH, PXDC1, OTULINL, FABP4, LDLR, SPOCK2, TICRR, NPNT, CD36, C4BPA, IGH, NEBL, SNX25, FOS, KLF4, ADH1B, SLC7A11, PTPN21, BTNL9, CABYR, S100A8, ASPM, GPR87, CAVIN2, ARHGAP44, PLPP2, PCP4, SYNPO2, ANKRD22, ANXA3, ABCG2, CASP12, SELENBP1, FAXDC2, H3C2, TIMP3, SELENOP, HHIP, IL7R, GPD1, DEPDC1, RGS9, CAV2, TNNC1, C10orf67, PCYOX1, ATP10B, TMEM232, RAPGEF4, VEPH1, SCEL, SFN, SESN1, MS4A1, ERBB4, PLLP, CBX7, CAT, ANKRD1, ERG, C8B, STARD13, OGN, SBSPON, VGLL3, SFTPD, DNAH14, DOCK4, SEMA6A, AGTPBP1, AGTR2, TTK, GBP4, HELLS, LGR4, EYA4, HMGB3, EZH2, NCAPG, JAM2, SLIT3, ITM2A, SYNE1, SASH1, H2AC15, MYH10, CCBE1, LGI3, MYCT1, MGAM, COMP, SLIT2, GRIA1, PGC, ANO2, PDE5A, PRC1, CENPF, GDF15, TGFBR3, CIMIP1, CD180, AGR3, WIF1, UNC13B, RAD51AP1, ST8SIA6, EPB41L2, SRPX, PLA2G1B, ADGRE1, TRHDE, VIPR1, UPK3B, HBEGF, FRAS1, MMP7, KIF4A, PHACTR2, FAM167A, CDHR3, ADGRB3, S1PR1, FAM111B, COL6A6, GOLM1, FEZ1, FRMD4B, GALNT18, CP, UGT8, SPDEF, ITLN2, SUSD2, LYVE1, PDZD2, ST6GALNAC2, TCP11L2, MME, SULT1C2, MSR1, FZD4, TMEM47, TMT1A, TBX3, KCNJ15, EGF, TREM1, GSDMC, A2M, NEDD4L, SCUBE1, PROM2, LRP2, ADGRG6, PLCB4, ROPN1L, RBP4, P2RY14, OVCH2, LRRK2, CGNL1, PGAP1, IL37, EXO1, KLF6, IQUB, ZNF385B, COL6A5, MRC1, CENPE, MAP2, SLC50A1, ABCC3, S100A12, TDO2, RNF144B, RRAS, CD79A, GIPC2, FGD5, H3C11, TSPAN12, RNF182, VWF, LMCD1, ARHGEF26, OLR1, FMO2, ANOS1, AK4, LGALSL, ROBO4, STIL, TMEM204, IL5RA, PYCR1, NECAB1, WASF3, NUF2, FILIP1, SLC28A3, H2AC4, ZNF106, BMPR2, MAMDC2, CD34, CFAP47, PHACTR1, ARHGEF6, CHRNA5, ANGPT1, MATN3, MEIS1, AFF3, MAOB, GLIPR2, JAM3, PDK4, EFEMP1, ADCY4, CHIT1, TMEM100, TSPAN7, H2BC14, XRCC2, ACADL, SCN7A, GLB1L2, ARHGAP29, ICAM2, FHL1, CCL19, HIGD1B, TMT1B, GPM6B, CDC6, BMPER, CXCL2, CCNA2, TNS1, GYPE, GPM6A, NHSL1, GPRC5A, CR2, ADAM12, SFTPC, CLEC3B, HSD17B13, CHRDL1, LMO7, HACD4, TMTC1, KIF26B, UBE2T, FAR2, LAD1, PPARG, PLK1, COL3A1, NDRG2, KCNT2, ARRB1
Column: Table_1.XLSX-DEGs_and_common_DEGs-Unnamed_11

Genes (283): SEMA3D, WIF1, CDH19, EFEMP1, IL33, CD36, HABP2, MELK, LMCD1, AQP1, PLCB4, CCDC68, FHL5, TTK, MUC16, NCAPG, FAR2, C7, SH2D1B, ANGPTL7, ABCG2, DKK2, MYH11, SOCS2, GCNT3, TMEM204, ECT2, MMP13, SCEL, SRPX, MXRA5, GIMAP6, TLR4, GYPE, MYL9, NPR1, ABCC3, FUT3, FCN3, MUC5B, MMRN2, NEDD9, LIMCH1, CDC6, HSD17B6, LRRC32, S100A3, MSR1, CXCL13, NPR3, IL5RA, ANKRD1, HNF4G, CRTAC1, PCDH17, CAV1, SPARCL1, MMP11, ACVRL1, KIF4A, FGF14, HMMR, TEK, NCAPH, CCNB1, VWF, GPC3, FBLN5, CYP4B1, S100P, EXO1, SLIT2, EZH2, ADARB1, LGSN, ZBTB16, TIMP3, COMP, STIL, DPT, CDC20, TIE1, MRC1, MARCO, B3GNT3, PAPSS2, IL37, ADAMTS1, PTPRB, EMCN, ARRB1, PPBP, P3H2, HEY1, DLGAP5, LAMA3, CDKN3, CDH3, MT1M, CAV2, FHL1, AGTR2, KLRD1, CCNB2, EDNRB, CXCL2, FAP, TCN1, OLR1, CD34, ADAM28, CDH5, PBK, FABP4, MMP12, FGF10, TCF21, EGF, ROBO2, LPL, CPB2, LIN7A, DACH1, LCN2, TGFBR3, EPAS1, RXFP1, TPPP3, CPA3, GOLM1, LGR4, GREM1, BRIP1, AGTR1, NXF3, FGFR2, CEP55, SLCO2A1, ADGRE1, ADGRL4, ETV4, HBEGF, LAD1, SMPDL3B, KIF14, ANOS1, NRN1, CR2, LAMP3, AIM2, PECAM1, BCHE, IL3RA, ITGA8, KL, PLAU, MYBL2, BDNF, ABCA6, PLPP2, MMRN1, PLA2G1B, TDO2, IL6, PSAT1, ITM2A, MKI67, RRM2, AGR2, CDH13, SCGB1A1, ADAMDEC1, AHNAK, BMP6, CD93, DOCK4, GIPC2, TYMS, FAM107A, CALCRL, SPINK1, LYVE1, SPAG5, SELE, AGER, IL18R1, NEIL3, CTNNAL1, MMP9, RGCC, ARHGAP6, TRHDE, SELP, RAD51AP1, SPP1, S1PR1, CRYAB, SCN7A, GHR, OGN, CENPF, TMPRSS11E, CENPE, ADAMTSL3, THBD, BMP5, ADGRE3, SULF1, DAPK2, DEPDC1, CRABP2, ABCA8, GINS1, KIF20A, TBX3, P2RY14, CFB, GPM6B, PPARG, FMO2, TNFRSF21, FPR2, EDN1, IGF2BP3, COL10A1, VSIG4, TOP2A, CLIC5, CLEC1A, AQP9, BUB1, PCLAF, FOXM1, SFN, ANGPT1, DUOX1, PCDH12, COLEC10, CST1, PCOLCE2, AADAC, VIPR1, CDK1, FUT2, KRT4, NQO1, EML1, SFTPD, CLDN18, GJA5, ASPM, CDC45, ACADL, FOSB, KIF26B, PGC, COL11A1, PTGIS, KIF11, SFTPC, ID1, TMPRSS4, CST2, MMP7, NEBL, OLFML1, LIFR, TPX2, ABCA3, CACNA2D2, RPL39L, SLCO4C1, SPOCK2, HBB, DES, CEACAM5, CCL19, TFAP2A, ADH1B, LHFPL6, HLF, MS4A1, TSPAN7
Column: Table_1.XLSX-DEGs_and_common_DEGs-Unnamed_21

Genes (1354): PPP3CC, FPR1, SOCS3, PTPN11, IL32, CXCR2, S100A14, ACVR1C, PROK2, ANGPTL3, LHB, ADM2, MLNR, CTSL, MAVS, FABP3, PLXNC1, AQP9, IL36R, NGF, RBP2, KRAS, S100A11, CIITA, GDF2, NRTN, CDK4, TRAF3, LTBP3, IL17RB, IL13RA2, SEMA3C, CXCR5, IL20, FGF7, MCHR2, C3, TNF, FGF6, DLL4, IFNA16, GPR33, IL17RA, MSTN, SEMA5B, TNFRSF14, CCL7, MPL, SEMA7A, GBP2, GPHA2, EDNRA, FGF21, AZU1, PYY, ARRB1, ROBO3, KIR2DL2, GNAI1, STC2, CMTM3, HSP90AA1, MAP3K8, IFNL3, INSL3, NR2F6, PGLYRP1, APOBEC3C, ESRRG, FCGR3B, UCN3, RBP5, S100B, CMA1, CYLD, CMTM1, CCL21, NFKBIB, ACVR1B, LECT2, CXCL14, NR1I2, CSH1, REG3G, DES, FGF17, OPRD1, CCL20, TNFRSF18, IKBKG, LGR5, MC1R, DEFB115, VEGFA, GZMB, LCN9, PTGDS, LCN15, LGMN, ECD, PPBP, CXCL1, FGR, RAC3, PIK3R3, FAM3D, NEO1, CXCL12, DEFB107A, PRKCG, NMBR, NCR3, PTGDR2, PGLYRP2, TMSB4Y, SOS1, PGRMC2, PTK2, LTA, EDN2, NTF4, HFE, C3AR1, PSMD3, ACTG1, IL23A, CD1C, CALCB, FABP9, KIR2DS5, C5AR1, ICAM2, TLR8, PSMC3, ZAP70, HLA-DRB5, SSTR1, PIK3CB, BIRC5, TNFRSF1B, OASL, IKBKB, SEMA4A, NR1H2, IGL, STC1, HSPA6, OPRK1, PTGS2, MMP12, PTN, ADCYAP1R1, CRHR1, MR1, NR5A1, CD1D, CMTM2, NR4A2, SST, TNFRSF10C, CYSLTR1, NPPB, KIR3DL1, PSMD8, PTPN6, FGFR1, OSM, TNFSF8, RETNLB, PAK3, EDN1, PTPRC, SBDS, IFNL1, GHRHR, GAST, PLTP, LCN6, CX3CR1, CD14, CER1, FABP5, FGFR3, BMP1, RASGRP3, HBEGF, IL34, BMP3, CXCL17, CCR6, LCN2, IL10, CXCL13, S100A8, TFR2, SDC2, SEMA4C, TNFRSF10A, HLA-DPB1, TANK, MAPK1, VEGFD, CCL26, CMKLR1, IL9, STAB2, HMGB1, IRF1, PAK6, DEFB114, HAMP, CSF2, KIR2DS1, FGF12, MASP2, HSPA1L, PSMD14, AVP, CCR4, AKT1, PRLHR, CD8A, SEMA3F, FGFRL1, SEMA4F, DEFB105A, NR3C2, CHGA, TNFRSF10B, FGF10, RXRG, POMC, RLN1, HTN1, PAK4, SLC40A1, CX3CL1, TGFB1, C8G, GAL, CELA1, S100A1, S100A13, KIR2DL5A, PPARA, LRP1, SDC4, MC3R, IFITM1, IDO1, RXFP1, APOBEC3F, ITGB2, IL7, S100A12, CANX, CXCL5, NR1I3, IL12A, IFNA17, NRP1, CCL27, KLRC3, AGT, VAV3, IL10RA, NODAL, S100Z, INHBB, ANGPTL6, IL4, MTNR1B, IL22RA2, FGF16, FPR2, XCL2, CCR10, BMP7, INPP5D, IL2, GRN, HSPA1A, DEFA3, TNFRSF19, CREB1, CXCL6, RHOA, PSMD1, TNFSF15, CMTM5, DEFB110, RAC1, LANCL1, IFNA21, LACRT, IL1RN, NFATC3, GNRH2, C5, FYN, SAA2, FLT3LG, IRF3, NAMPT, CCL22, PTGER3, FCER1G, CCR1, DEFB121, CAT, DEFB125, MANF, EPO, RSAD2, HNF4G, PSMD10, RARG, ACKR1, RELB, LTBR, IFNAR2, FIGNL2, CDNF, TAPBP, INSL4, DEFB104A, NCK1, PLXND1, NOD1, TNC, TMSB15A, GLP2R, CXCL16, IL9R, CD4, ERAP1, NR0B1, HRG, EPOR, TAFA1, MPO, ACVR2B, IL16, IL15RA, INHBC, HRAS, HJV, DEFB134, PRL, ECPAS, NR5A2, NRG3, LALBA, IL3, PDF, FGFR2, BCL3, KLRD1, IFNK, THRA, CGA, TK2, CD247, HCST, CBLC, JUND, COLEC12, PLCG2, MX1, TAP2, IL17A, RXRA, CRABP2, ACO1, TAP1, AVPR2, EDN3, SEMA6A, TNFRSF6B, MICB, TYROBP, SEMA3E, LILRB3, BACH2, DEFB1, MASP1, AEN, TAFA3, IL7R, ENG, MAPK3, PTGER2, LMBR1L, S100A7A, IL22RA1, PLSCR1, LCN12, CSF1R, PI3, CCL3L1, APLN, SERPIND1, HSPA5, SP1, IL5RA, MARCO, TFRC, APOD, IL38, LGR6, BRAF, RNASE7, TLR4, GRAP2, ULBP3, HLA-DRB1, GH2, PPIA, CSK, HLA-DMB, GDF9, HLA-G, PRTN3, HNF4A, LRSAM1, GDF10, IGH, UBR1, DCK, CCR9, NR4A1, IL12RB2, TNFRSF12A, PDGFRA, NFKB1, SFTPD, HLA-DMA, TNFRSF21, NPFF, AKT3, FSHR, SPP1, CLCF1, GDF3, ULBP2, FSHB, BPI, GDF1, IKBKE, ELN, RBP7, PTAFR, IL13RA1, GHRH, DEFB116, LAT, HLA-DOB, GPHB5, ESR2, GNLY, IFNAR1, S100P, HSPA4, HSPA2, LTF, NR6A1, ELAVL1, CCR5, TNFRSF11B, RBP4, IGF1R, PDGFD, AKT2, CBL, PLXNB2, CTSE, EED, UNC93B1, FLT1, F2R, CNTF, BMP10, CD3G, PPARG, RORC, SOCS1, HDAC1, CCK, MDK, HTR3A, IL17F, PLXNA4, MBL2, CCR3, LTB4R2, PLXNA1, PSME1, CCL11, CCL15, DEFB126, PRKCB, CXCR3, LIMS1, RBP1, BMPR2, DEFB127, FGF20, CSHL1, XCR1, KIR2DL3, IL2RB, BMP6, SPAG11A, RLN3, JAK1, TNFSF12, FABP7, INHBE, BPIFA3, LOC102724971, CSH2, IFNW1, GCGR, SHC3, BPIFA2, MCHR1, SLC29A3, FAM3B, CCL28, CYSLTR2, INHBA, SEMA3G, FGF5, EREG, SLC11A1, BLNK, PENK, THPO, DEFB130A, NDP, ZC3HAV1L, OLR1, FGFR4, CD320, UTS2, CD79B, C5AR2, RFXAP, WNT5A, ABCC4, IREB2, DEFB131A, CD81, BPIFA1, PTGER4, IFNLR1, CDH1, REG1A, FGF23, IGF1, CGB7, KLRC2, CALCA, GPR32, PTGER1, NENF, KIR2DS4, PSMD2, FASLG, APOM, ESR1, ILK, TXK, FGF1, EDNRB, MC4R, INSL6, ERAP2, RARB, TIE1, ANGPT4, CSPG5, SERPINA3, PSME3, MUC5AC, RFXANK, CRH, S100A6, CD86, CD70, TGFBR2, ACVRL1, GDF7, VEGFC, CCL25, CAMP, KLRC4, NR0B2, QRFP, THRB, PML, PMCH, PPY, PTH, IL18RAP, VGF, INHA, AMELX, ROBO1, TNFRSF17, RAET1G, CRIPTO3, PSMC5, CXCL11, PF4V1, ADAR, GMFG, UMODL1, RXRB, PDGFRB, PLXNB3, EGFR, CCL3, AGER, GPR17, PIK3R1, DUOX2, CETP, RAF1, IL17RE, CCL4, VTN, IFNA1, IFNA7, NR1D1, NOX5, HLA-DOA, GNRHR, DEFA1, ACVR2A, HTR1A, S100A16, CRIPTO, TSLP, CTSB, AREG, NR2E1, ACKR3, IAPP, BPIFB1, LTBP1, TNFRSF13C, FABP4, IFNA8, CCL16, TKFC, CARD11, RORA, CSF1, S100A7, COLEC10, TGFBR3, PDGFRL, S100A5, TNFRSF1A, ANGPTL1, BPIFB3, ADIPOQ, CCR7, ADIPOR2, BMPR1A, THBS1, GREM1, IL5, NCR2, GSK3B, KIR2DS3, SCT, CMTM8, TMSB4X, SAA1, IFNB1, SOD1, MX2, PLAUR, CRLF3, CCL13, EIF2AK2, NOS1, DEFB104B, IL36G, PLXNA2, PTGDR, MAPK14, IL20RB, AP3B1, CCN1, HCK, FGF4, FGF2, CHIT1, PTK2B, SLIT2, CLDN4, CRABP1, HLA-DRB4, ITK, GIP, PAK1, OBP2A, LEP, SORT1, PIK3R5, BPHL, IL13, HSPA8, DEFB119, CCL17, DUOX1, CSF3R, NPPA, CD244, SPAG11B, JUN, HLA-DQA1, SH3BP2, PSMD4, TAPBPL, CCL2, LPA, SLC22A17, LTBP2, ANXA6, LEFTY2, IL18, PCSK1, CRHR2, VIM, NFYC, TPM2, IL23R, NRG4, TRIM27, ESRRA, FLT4, CGB1, SCG2, TNFRSF4, SFTPA1, IL17RD, R3HDML, SEMG2, LOC105379528, S100A9, CD209, TGFA, IL2RA, AHNAK, CTSS, TNFRSF25, HLA-DQB1, KIR3DL2, SLPI, SYTL1, IL20RA, RELA, RNASE2, CLEC4M, IFI30, FAM3C, NPR3, TRIM22, PDIA3, SYK, CALCRL, PLXNA3, DEFB4B, VIP, TBK1, IL36B, CRIM1, ICAM1, NR2E3, ACTA1, GHSR, ROBO2, TCHHL1, IL6ST, IL2RG, CRP, IFIH1, NR2F2, NR3C1, LGR4, NFYA, NR4A3, CRLF2, BMPR1B, IL1B, IL33R, TRHR, LBP, HSPA1B, A2M, SH2D1A, INS, TMSB15B, AR, DEFA6, OAS1, IL25, TNFSF14, CD22, KIR2DL1, IRF7, BCL10, BMP2, TINAGL1, IL11, ANGPTL4, RORB, CCL4L2, ESRRB, TNFSF10, SLIT1, LEFTY1, FCGRT, PSMD6, KITLG, KNG1, ITGAL, IL33, AGTR1, PDCD1, FABP6, MAPK8, SEMA4G, CD3D, TOR2A, PSMD13, IL1A, GHR, AIMP1, TLR7, FOS, CD79A, CHUK, SHC1, CTLA4, TAFA4, HTR3B, HLA-F, PDIA2, TSHR, GDF11, PSMD5, NLRX1, ESM1, IFNA4, TNFRSF13B, HGF, JAK2, FCGR3A, AMBN, CNTFR, IFNA10, APLNR, WFIKKN1, PRDX2, SHC2, TRPC4AP, UCN2, PRLR, APOBEC3H, CSF2RA, SKIC2, ORM1, ZC3HAV1, PSPN, PLAAT4, SSTR2, GMFB, DEFB136, BMP8A, IL17B, CSF2RB, IFNE, RXFP2, MTNR1A, B2M, AVPR1A, GREM2, CXCL2, S100A10, NFATC4, NOX1, DAXX, ADA2, TSHB, OSGIN1, KLRC1, ANGPTL7, EBI3, MUC4, GLP1R, NFKBIZ, IFNA14, MLN, TLR1, CSRP1, CXCR4, FGF8, TEC, TNFRSF11A, GDF15, FGF9, CCL24, SEMA4D, GCG, WFDC2, SLC10A2, TNFSF13, TYK2, LCNL1, INSL5, ELANE, STING1, IL19, IFNG, OPRL1, ANGPTL5, KCNH2, PSMB8, IL1RAP, IL24, VDR, ANGPTL2, MAPT, UTS2B, CD72, HLA-DPA1, PCSK2, GRB2, HLA-DRB3, FGF18, DEFB112, MICA, KIR3DL3, NR2C2, XCL1, NRG2, BTK, ULBP1, CD1E, NPY, IL31, PAK5, MAP2K1, PPP3CB, ADIPOR1, SEMG1, GNRH1, NMB, FURIN, CD8B, IFNL2, TUBB3, TNFRSF10D, HLA-DQA2, ISG20L2, LCN10, PLXNB1, LIFR, CHP2, LTB, TGFB3, SPINK5, CST4, IGF2R, GDF6, DEFB103A, DEFA5, FGF19, NRAS, IL26, PDK1, TRH, CCN2, SH2D1B, PRLH, GFAP, CD3E, FCGR2B, DKK1, TAC1, PPP3R1, IL18R1, PNOC, IL1R2, CCL19, SEMA3B, NR1H3, S100A3, SEMA6B, DEFB108B, IFNA2, RARA, GPI, FABP12, FGF13, CMTM4, CRLF1, TPT1, LCN8, JAG1, PTGFR, DDX17, SCGB3A1, PSMC6, SDC1, CTSG, TNFSF11, BRD8, CCL14, PPP3R2, NFKBIE, TNFSF18, ITGAV, IL4R, OGN, S1PR2, LEPR, PGF, HTR3E, MIF, DCD, MET, NR1D2, BTC, PROC, PAEP, SEMA4B, NOS2, EPPIN, IGF2, IRF5, CMTM6, PRF1, IFNA13, IRF9, GHRL, SLURP1, IL27RA, PMP2, CXCR6, TMSB10, KLRK1, GUCA2A, ARAF, LCK, PGLYRP3, GDNF, CCL1, CCRL2, RAC2, CR2, FGF22, TNFRSF9, FGF3, FCN2, INSR, SEMA6D, ANGPT1, HLA-DRA, TNFSF13B, NTF3, IL17C, IFNA5, IL12RB1, CGB5, ICOS, CXCL8, DEFB123, INS-IGF2, IL21R, NTS, IL10RB, GALP, ARG2, GPER1, APOBEC3A, RABEP2, MYDGF, HLA-B, EGF, TLR3, S100G, LTBP4, UBXN1, NRP2, CKLF, DEFA4, EPGN, VEGFB, RFX5, PPP4C, NUDT6, NFATC1, TEK, PIK3CD, TCF7L2, LIF, TG, PSMD7, CXCL9, ORM2, PGR, LTB4R, PPP3CA, PRDX1, CALR, NFAT5, CMTM7, CXCL3, CCL18, TAFA2, DEFB105B, NDRG1, S100A2, BMP5, IL6, CYBB, OSTN, ZYX, IL3RA, KL, PSME2, PLCG1, CD40, CD40LG, DMBT1, MALT1, DEFB113, IL22, SSTR5, PLA2G2A, FABP2, RNASE3, PIK3CA, PDYN, CCR8, NPR1, AGTR2, PGC, OSMR, NEDD4, TNFRSF8, CD48, UCN, TAFA5, MAP3K14, TGFBR1, NFATC2, FGF11, RASGRP1, TNFSF4, SFTPA2, ADM, ISG15, VAV2, BDNF, NPPC, IFNA6, ISG20, SRC, TRIM5, PIK3R2, GKN1, PAK2, DEFB128, PSMC2, DEFB132, MMP9, AMH, SDC3, PLAU, NCK2, VAV1, HTN3, HSP90AB1, BMP8B, NR2C1, CSF3, ADRB1, CCL4L1, PI15, GH1, IL11RA, DEFB107B, SHC4, TNFSF9, FAS, KIR2DL4, CALCR, DHX58, GIPR, IGK, CLEC11A, IL12B, NOD2, OGFR, S1PR1, SECTM1, SEMA6C, LHCGR, RAET1E, FGA, PDGFC, NRG1, PGLYRP4, FLT3, RIGI, PROK1, HTR3D, ARTN, CCL5, F2RL1, PPARD, DEFB118, NCOR2, BMP4, NR2F1, KDR, AZGP1, MIA, IL1R1, VIPR2, TACR1, IL15, CACYBP, IL17RC, IFNGR1, CDC42, VCAM1, TGFB2, PDGFA, PRKCQ, LYZ, FGF14, CBLB, KLKB1, BID, HLA-A, IL21, ADRM1, JAG2, CGB8, RABEP1, DEFB103B, MAP2K2, IFNGR2, AMHR2, TXLNA, LYN, ADRB2, CD1A, IL27, CASP3, HDGFL3, NCR1, IL6R, VIPR1, HMOX1, GRK2, DEFB129, PTX3, LEAP2, IL36A, PSMD11, CD28, SEMA5A, RXFP3, LCP2, RAET1L, PRKCA, OXTR, CXCL10, CD1B, PF4, CGB2, TMPRSS6, TLR2, APOH, CD19, GALR3, DEFB106A, MSR1, IL17D, CTF1, NFYB, CCL3L3, OBP2B, BPIFB4, ALB, CCL23, SEMA3D, RETN, NR1H4, LCN1, HTR3C, NGFR, DEFB124, HLA-C, CD74, NOX4, GDF5, HDGF, GRP, BMP15, RNASEL, PROCR, PSMC4, BST2, SCTR, PIK3CG, RLN2, LMBR1, AGRP, ANOS1, IL36RN, CORT, OPRM1, CCL8, OXT, CHGB, DEFB106B, NOX3, TNFAIP3, SEMA3A, TYMP, HLA-E, SOS2, MC2R, AVPR1B, IL37, APOBEC3G, PSMC1, GALR2, STAT1, IL31RA, BECN1, PDGFB, NFKBIA, STAT3
Column: Table_1.XLSX-Immune_genes_and_IRGs-Unnamed_1

Genes (71): KLRD1, LGR4, AGTR2, FGF14, AGER, FGF10, CR2, MARCO, EDNRB, FABP4, IL18R1, IL5RA, AGTR1, ARRB1, CCL19, BDNF, MSR1, LIFR, TIE1, S100P, PLAU, SH2D1B, EGF, CXCL2, SFTPD, TGFBR3, HBEGF, HNF4G, PPBP, S100A3, MMP9, S1PR1, SPP1, VIPR1, OLR1, COLEC10, TNFRSF21, FGFR2, ROBO2, IL6, BMP5, NPR3, LCN2, AQP9, GREM1, SLIT2, FPR2, OGN, RXFP1, TEK, CRABP2, BMP6, IL3RA, AHNAK, ANGPTL7, KL, DES, ANGPT1, PPARG, EDN1, IL33, MMP12, GHR, ACVRL1, DUOX1, PGC, CXCL13, CALCRL, TLR4, NPR1, SEMA3D
Column: Table_1.XLSX-Immune_genes_and_IRGs-Unnamed_8

Paper: PMC8209499 (part 2 of 2)
